Paper: PMC6890255
Gene lists read by software from the paper's tables and supplementary files (Rummagene). Names were converted to human gene symbols, whatever the organism studied; row order is not kept.

Column: pone.0225658.s005.xlsx-Sibling-test_vs_pedigree_ALL-S5_Table_Fold_change_in_gene_expression_between_sibling-test_and_pedigree_farms; pone.0225658.s005.xlsx-Bursa_sib_vs_ped-Bursa_fold_change_in_gene_expression_between_sibling-test_and_pedigree_farms; pone.0225658.s005.xlsx-spleen_sib_vs_ped-Spleen_fold_change_in_gene_expression_between_sibling-test_and_pedigree_farms; pone.0225658.s005.xlsx-CT_sib_vs_ped-Caecal_tonsils_fold_change_in_gene_expression_between_sibling-test_and_pedigree_farms; pone.0225658.s005.xlsx-ileum_sib_vs_ped-Ileum_fold_change_in_gene_expression_between_sibling-test_and_pedigree_farms; and 1 more
Caption: tissues analysed together and for separate comparison of tissues between farms are presented in **S5 Table**  Fold change in gene expression between sibling-test and pedigree farms.(XLSX)  Click here for additional data file
Genes (74): IL10RA, CCL20, CD83, PTGS2, EAF2, NLRC5, NR4A3, TIMD4, IL6, CSF1, TGM4, IRF1, B2M, MAFA, STEAP1, IL1R2, MAFF, CD72, PFKFB3, HPS5, NOS2, CD40, STEAP4, G0S2, ABCG2, TIRAP, SNX10, SELE, TNIP2, EGR1, SOCS1, PLK3, PPARG, CCL19, ETS2, IRAK2, LYZ, GUSB, TLR4, MYD88, IFIT5, IL18, TOLLIP, SAAL1, IL12B, GLUL, IL13RA2, TNFAIP3, IRF7, RASD1, LYG2, CD80, JUN, NDNF, NFKB2, IL1B, IL4I1, NFKBIZ, GCH1, ATF3, DTX2, SOCS3, IL17REL, WDR24, BATF3, BCL2A1, SERPINE2, SDC4, ACOD1, SLCO6A1, TRAF3IP2, EDN1, UPP1, PKD2L1

Column: pone.0225658.s004.xlsx-Sheet1-S4_Table_Reference_gene_primers_and_accession_numbers
Caption: each of the 89 genes (S3 Table). In addition, primers for seven reference genes (**S4 Table**)  Reference gene primers and accession numbers.(XLSX)  Click here for additional data file
Genes (5): B2M, GUSB, ACTB, GAPDH, TBP

Column: pone.0225658.s002.xlsx-Sheet1-S2_Table_List_of_differentially_expressed_genes_from_RNA-seq_analysis
Caption: BMDMs. Only one gene, TGM4, was common for all cell types used in analysis (**S2 Table**)  List of differentially expressed genes from RNA-seq analysis.(XLSX)  Click here for additional data file
Genes (60): CCL19, GCH1, TNFRSF6B, IL17REL, PLK3, PFKFB3, HEY1, IL19, TGFB2, SERPINE2, BDKRB1, HHIP, TNIP2, ADM, DLG3, SPTSSB, GPR19, ST3GAL6, CD72, MGAT3, IFNG, TGM4, SLC46A2, CA9, RGCC, BATF3, IL20RA, PLA2G5, GLUL, ETS2, SOCS3, GABRA5, SOCS1, CXCL13, MAFA, COLQ, SLC39A8, BEST4, CD40, GASK1B, PLXDC2, TP53I11, MARCKSL1, PTGS2, IL6, NDNF, SLC44A3, PODN, EAF2, ADORA2B, APOLD1, C3orf52, EDN1, SDC4, LYG2, GRB10, STEAP1, LAMP5, BCO2, SLCO6A1

Column: pone.0225658.s002.xlsx-Sheet1-Unnamed_2
Caption: BMDMs. Only one gene, TGM4, was common for all cell types used in analysis (**S2 Table**)  List of differentially expressed genes from RNA-seq analysis.(XLSX)  Click here for additional data file
Genes (43): MARCKSL1, IL19, IL17REL, CD72, CSF1, SLCO6A1, PLK3, TNIP2, C3orf52, SOCS1, PFKFB3, TGM2, IL13RA2, NFKB2, CRISPLD2, GLUL, IL4I1, ABTB3, SELE, G0S2, SOCS3, NLRC5, RNF19B, DLG3, MAFF, ADM, TGM4, MPP2, ABCG2, PTGS2, SAAL1, STEAP4, NDNF, STEAP1, AGO2, F3, CXCL13, UPP1, SERPINE2, LAT2, EAF2, BATF3, MAFA

Column: pone.0225658.s002.xlsx-Sheet1-Unnamed_3
Caption: BMDMs. Only one gene, TGM4, was common for all cell types used in analysis (**S2 Table**)  List of differentially expressed genes from RNA-seq analysis.(XLSX)  Click here for additional data file
Genes (26): TLR4, SNX10, EGR1, IL10RA, RASD1, G0S2, CSRNP1, IL12B, CD40, IL4I1, IL6, LACC1, BCL2A1, PIM3, ADAM28, IL1R2, ATF3, CD83, ACOD1, TGM4, NR4A3, ICOSLG, TAGAP, RABIF, COX8A, STEAP4
